Paper: PMC9507966 (part 3 of 3)
Gene lists read by software from the paper's tables and supplementary files (Rummagene). Names were converted to human gene symbols, whatever the organism studied; row order is not kept.

Column: 41594_2022_819_MOESM16_ESM.xlsx-Extended_Data_Fig_5d-gene_name
Genes (2108): A4GALT, AADAT, AAK1, ABHD13, ABHD17A, ABHD8, ABI1, ABLIM1, ABRACL, ACAA2, ACBD5, ACBD6, ACLY, ACO2, ACOT13, ACOT2, ACOT7, ACP6, ACSL4, ACSM5, ACTA2, ACTN1, ACTR3C, ACY1, ADAM10, ADAM12, ADAR, ADAT3, ADCK2, ADD3, ADGRG1, ADK, ADO, ADORA1, ADSS2, AEN, AFF1, AFF4, AFG3L2, AGA, AGO1, AGO3, AGPAT4, AHCYL1, AHI1, AIF1L, AIFM1, AIFM2, AIG1, AJUBA, AK1, AK3, AK4, AKAP12, AKIRIN2, AKR1A1, AKT1S1, AKTIP, ALAS1, ALDH3A2, ALDH3B1, ALDOA, ALG12, ALG9, ALKBH2, ALKBH5, AMDHD2, AMFR, AMIGO2, ANAPC11, ANAPC13, ANAPC15, ANAPC5, ANKHD1, ANKMY2, ANKRD13A, ANKRD2, ANKRD28, ANKRD29, ANKRD54, ANKS3, ANLN, ANO6, ANP32B, ANP32E, ANXA1, ANXA11, ANXA4, AP1S2, AP2B1, AP2S1, APBA3, APBB1IP, APEX1, APOBEC3B, APOBEC3C, APOL1, APOL2, APOL6, APOO, APPBP2, APPL1, ARF4, ARFGAP1, ARFGEF2, ARHGAP29, ARHGAP4, ARHGEF12, ARHGEF28, ARID5A, ARID5B, ARL14EP, ARL2BP, ARL3, ARL4A, ARL5A, ARPC1B, ARPC5L, ARPP19, ASAP1, ASAP2, ASB8, ASB9, ASCC1, ASF1A, ASL, ASNSD1, ASPH, ASPHD1, ASPSCR1, ASS1, ASXL1, ATF2, ATF7, ATF7IP, ATG10, ATG3, ATG5, ATG9A, ATIC, ATOH8, ATP1A1, ATP1B1, ATP23, ATP2B1, ATP5MG, ATP5PF, ATP6V0C, ATP6V1D, ATP6V1E1, ATP9B, ATRAID, ATXN10, AVPI1, AZIN1, B3GNT2, B4GALT1, B4GALT2, B9D1, B9D2, BAAT, BABAM1, BACC1, BACE2, BAG2, BAG3, BAIAP2, BAK1, BAMBI, BANF1, BASP1, BAZ1B, BBC3, BBLN, BCAM, BCAP31, BCAR1, BCAT2, BCL10, BCL2, BCL2L1, BCL2L13, BCL7A, BCL9L, BCLAF1, BDH2, BEST3, BET1, BEX3, BHLHE41, BICC1, BID, BIN1, BIRC3, BIVM, BLCAP, BLOC1S1, BLOC1S6, BLVRB, BMAL2, BMI1, BNIP3, BOK, BOLA1, BORA, BRAP, BRD2, BRD3, BRD4, BRD7, BRI3, BRI3BP, BRMS1, BROX, BSCL2, BTF3L4, BTG3, BTN2A2, BTN3A2, BUB3, BUD23, BUD31, BYSL, BZW1, C11orf24, C12orf57, C12orf75, C18orf32, C19orf12, C1GALT1C1, C1QTNF6, C1RL, C1orf122, C1orf21, C1orf216, C1orf35, C5orf24, C6orf120, C6orf132, C8orf33, C8orf58, CA12, CAAP1, CACNB3, CACUL1, CACYBP, CALD1, CALM3, CALU, CAMLG, CANX, CAPG, CAPN2, CAPRIN1, CAPZA1, CARD10, CARMIL1, CARNMT1, CASP4, CASP7, CAST, CAV1, CBR1, CBX3, CBX5, CBX6, CCDC112, CCDC148, CCDC47, CCDC50, CCDC51, CCDC6, CCDC71L, CCDC86, CCDC92, CCN3, CCN5, CCNB2, CCND2, CCND3, CCNQ, CCNYL1, CCPG1, CCS, CCSER2, CCT6A, CD151, CD164, CD276, CD2AP, CD47, CD68, CD70, CD82, CD9, CDC16, CDC20, CDC25B, CDC26, CDC34, CDC37, CDC40, CDC42, CDC42BPB, CDC42EP1, CDC42EP2, CDC42EP3, CDC42EP4, CDC73, CDCA7L, CDCA8, CDH16, CDH6, CDIP1, CDIPT, CDK1, CDK11B, CDK14, CDK2, CDK2AP2, CDK4, CDK6, CDK7, CDKN2C, CDKN2D, CDV3, CEBPB, CEBPG, CENPF, CENPM, CENPS, CENPW, CEP57, CERS2, CES2, CFAP20, CFAP298, CFAP410, CFAP68, CFL1, CFL2, CFLAR, CGNL1, CGREF1, CHCHD4, CHCHD5, CHFR, CHIC2, CHML, CHMP1B, CHMP4C, CHN1, CHPT1, CHRAC1, CHST7, CHST9, CIMAP1B, CISD1, CKB, CKS1B, CLCF1, CLCN3, CLDN2, CLDN3, CLIC1, CLIC4, CLINT1, CLIP1, CLN8, CLPP, CLTB, CMAS, CMBL, CMC4, CMSS1, CMTM3, CNBP, CNDP2, CNKSR3, CNN3, CNOT11, CNOT7, CNP, CNPPD1, CNPY2, COA6, COBLL1, COL4A2, COMTD1, COPB1, COPS3, COPS7A, COQ10A, COQ10B, COQ8B, CORO1C, COTL1, COX6C, COX7C, CPNE1, CPNE7, CPNE8, CPQ, CPSF6, CRB3, CRCP, CREB3, CREB3L2, CREB5, CREG1, CREM, CRK, CRLS1, CRTAP, CRYAB, CRYL1, CSDE1, CSGALNACT2, CSNK1A1, CSNK1E, CSNK1G1, CSNK1G3, CSNK2A1, CSRP1, CST3, CSTF1, CSTF3, CTBP1, CTHRC1, CTNNA1, CTNND1, CTNS, CTPS1, CTSA, CTSC, CTSL, CTSZ, CTTNBP2NL, CTXN1, CUX1, CXADR, CXCL14, CXCL5, CYB561, CYB561A3, CYB5B, CYB5D2, CYB5R1, CYCS, CYFIP2, CYLD, CYP20A1, CYREN, CYRIA, CYRIB, CYSTM1, DAB2, DAP, DAZAP1, DBF4, DBN1, DBNDD2, DCAF12, DCAF4, DCAF7, DCAF8, DCAKD, DCDC2, DCK, DCLK1, DCTD, DCTN5, DCUN1D1, DCUN1D5, DDB2, DDIT4, DDOST, DDX39A, DDX50, DEDD, DEDD2, DEF8, DEK, DENR, DEPDC1, DERA, DESI2, DEXI, DGAT1, DGKZ, DHCR7, DHDDS, DHPS, DHRS7, DHX34, DIDO1, DLC1, DLGAP4, DMAC2L, DMTN, DNAAF5, DNAH11, DNAJB1, DNAJB12, DNAJB9, DNAJC19, DNAJC3, DNAJC4, DNAJC9, DNASE1L1, DNASE2, DNM1L, DNM2, DNPEP, DOK4, DPH5, DPP4, DPYSL3, DPYSL5, DRAM1, DRAM2, DRC4, DTD1, DTD2, DUS2, DUSP23, DUT, DYM, DYNC1LI2, DYNLT2B, DYNLT3, EBAG9, ECHDC2, ECM1, ECT2, EDA2R, EEA1, EEF1A1, EEF1AKMT3, EEF1B2, EFEMP2, EFNA1, EGFR, EGLN1, EHD1, EI24, EID2, EIF1B, EIF2D, EIF3A, EIF3D, EIF4G1, EIF4G2, EIF5A, EIF5A2, EIF6, ELOA, ELOC, ELOF1, ELOVL1, ELOVL5, ELOVL6, ELP6, EMC8, EMC9, EMD, ENDOV, ENO1, ENO2, ENOX2, ENSA, EPB41L1, EPB41L2, EPB41L3, EPC1, EPCAM, EPHX1, EPN1, EPS8, EPS8L2, ERBB2, ERCC1, ERF, ERFE, ERI3, ERLEC1, ERLN, ERO1A, ERP29, ERVK3-1, ESCO1, ESD, ESRRA, ESYT1, ESYT2, ETF1, ETFRF1, ETV6, EVA1A, EVI2A, EXOC3, EXOC5, EZH2, EZR, F2RL1, FAABTP, FAAP20, FADS1, FADS3, FAF1, FAH, FAIM, FAM107B, FAM110B, FAM111A, FAM114A1, FAM174C, FAM177A1, FAM217B, FAM222B, FAM50A, FAR1, FARP1, FAU, FBXL12, FBXL3, FBXO5, FBXO7, FBXO9, FBXW4, FDX1, FGFR1, FGFR4, FGGY, FHL1, FHL2, FIBCD1, FILIP1L, FJX1, FKBP10, FKBP1A, FKBP2, FKBP5, FLNA, FLOT1, FLRT3, FLYWCH2, FMNL2, FNBP1, FNBP1L, FNDC3A, FNDC3B, FNTA, FOLR1, FOSL2, FOXJ3, FOXP1, FOXRED2, FRA10AC1, FSTL3, FTSJ3, FUCA2, FUNDC2, FXYD2, FZD2, G3BP1, G6PC3, GABPB1, GADD45A, GAL3ST1, GALE, GALK2, GALNT10, GALNT11, GALNT14, GALNT2, GAR1, GAS6, GBA1, GBP1, GCFC2, GCLM, GCNT3, GDE1, GEMIN8, GFM2, GFRA1, GFUS, GGCT, GGCX, GGNBP2, GGPS1, GGT1, GHITM, GINM1, GINS4, GIPC1, GLA, GLB1, GLIPR1, GLO1, GLRX, GLT8D1, GLTP, GM2A, GMFB, GMPR2, GNA13, GNAI3, GNB1L, GNB2, GNG11, GNG5, GNL1, GNL2, GNPNAT1, GOLGA4, GOLGA5, GOLGB1, GOLIM4, GOLM2, GOLPH3, GOLT1B, GORAB, GOSR2, GPANK1, GPATCH4, GPBP1L1, GPC1, GPCPD1, GPHRA, GPI, GPR108, GPR137, GPR160, GPRC5B, GPSM2, GPX1, GRAMD2B, GRB14, GRINA, GRK6, GSK3B, GSKIP, GSTM4, GTF2E2, GTF2F1, GTF2F2, GTF2H1, GTF2H2, GTF2H2C, GTF2I, GTF3C5, GULP1, GYG1, GYPC, H2AZ2, HACL2, HADHB, HAGH, HAGHL, HARS2, HAVCR1, HCCS, HCFC1R1, HDGF, HDGFL3, HDHD3, HDLBP, HEBP2, HERC4, HERPUD2, HES4, HES6, HHAT, HIGD2A, HIKESHI, HILPDA, HINT2, HLA-DRB1, HLA-F, HMGA1, HMGB1, HMGB2, HMGB3, HNRNPA2B1, HNRNPAB, HNRNPF, HNRNPH3, HNRNPK, HNRNPU, HNRNPUL1, HNRNPUL2, HOGA1, HOMER1, HOMER3, HOOK3, HOXA3, HOXA4, HOXA5, HOXB2, HOXB7, HP1BP3, HPRT1, HPS6, HRAS, HS3ST3A1, HSBP1L1, HSD17B12, HSD17B8, HSD3B7, HSDL2, HSPA12A, HSPA4, HSPB1, HSPB2, HSPD1, HSPE1, HSPH1, HTATIP2, HTATSF1, HTRA1, HYAL2, HYCC1, HYI, IARS1, ICMT, IDH1, IDI1, IDS, IFI16, IFI27L1, IFI27L2, IFIT3, IFITM3, IFNGR1, IFT25, IFT38, IFT46, IFT88, IGFBP6, IGSF8, IL15RA, IL18, IL32, IL6ST, ILF3, IMMT, IMPA2, IMPACT, IMPDH1, ING5, INPP5K, INTS13, INTS15, IPO5, IQCB1, IQCE, IRF3, IRX5, ISYNA1, ITFG1, ITGB1BP1, ITPK1, ITPR2, ITPRIPL2, ITSN1, JAGN1, JMJD1C, JOSD1, JOSD2, JTB, JUND, KANSL2, KATNA1, KATNAL1, KATNB1, KATNBL1, KAZN, KCNIP1, KCNJ15, KCNJ16, KCNK3, KCNMA1, KCNS3, KCTD10, KCTD3, KCTD4, KDM5B, KDSR, KEAP1, KIF20A, KIF23, KIF2A, KIF2C, KIF9, KIFC3, KLF13, KLHDC2, KLHL5, KMT5B, KPNA3, KPNA4, KPNB1, KRABD4, KRCC1, KRT7, KRT80, KXD1, KYAT3, L3HYPDH, LACTB, LAP3, LAPTM4A, LAPTM4B, LARP1B, LARP6, LARP7, LARS1, LDAF1, LDHB, LDOC1, LEPROT, LGMN, LHFPL6, LIMA1, LIMD2, LIMS1, LIN37, LIPA, LIPC, LITAF, LMCD1, LMNA, LMO4, LONP1, LPGAT1, LPIN2, LPP, LRATD2, LRG1, LRP10, LRRC41, LRRC42, LRRC57, LRRC58, LRRC61, LRRC8B, LRRC8D, LRRFIP1, LRRFIP2, LRRN4, LSM1, LSM14A, LSM2, LSM4, LSR, LUZP1, LY6E, LYPD1, LYPLA2, LYRM1, LYRM4, LYRM9, LZTS2, MACIR, MACO1, MACROD1, MACROH2A1, MAD2L2, MAF1, MAFF, MAGED1, MAGED2, MALT1, MAP2K1, MAP2K2, MAP3K20, MAP3K7CL, MAP4K3, MAP4K5, MAPK12, MAPKAPK2, MAPRE2, MARCKS, MAST2, MAT2B, MATR3, MAZ, MBD2, MBD4, MBOAT7, MBTPS1, MBTPS2, MCCC2, MCFD2, MCRIP2, MCTS1, MCUR1, MDFIC, MDH1, MDM2, MDP1, ME1, ME2, ME3, MEA1, MECP2, MED16, MED20, MED30, METAP2, METTL16, METTL21A, METTL25B, METTL8, MGAT1, MGAT4B, MGLL, MGMT, MID1, MID1IP1, MIEF1, MIEF2, MIER1, MIF4GD, MIOS, MKNK2, MKRN1, MLF2, MLH1, MLLT10, MLLT11, MLLT3, MLST8, MMGT1, MMP24, MON1B, MORC4, MORF4L1, MORF4L2, MOSPD1, MOSPD3, MPC1, MPPE1, MRAS, MRPL13, MRPL20, MRPL24, MRPL3, MRPL51, MRPS28, MRPS33, MRTFA, MSANTD3, MSI2, MSMO1, MSN, MSRB1, MT1F, MTA3, MTCH2, MTDH, MTFR1, MTG1, MTIF2, MTIF3, MTMR2, MTMR6, MTPN, MUTYH, MVB12A, MVK, MVP, MXD3, MXI1, MYADM, MYBL1, MYBL2, MYC, MYG1, MYH9, MYL12B, MYL9, MYO1C, MYO5B, MYOF, N4BP2L2, NAA38, NAA50, NAA60, NAGA, NAGK, NAGPA, NAMPT, NAP1L1, NAP1L4, NAPG, NARF, NAT1, NAT14, NBN, NCLN, NCOA4, NDC1, NDC80, NDFIP2, NDN, NDST1, NDUFA2, NDUFB2, NDUFB6, NDUFS5, NECTIN2, NEDD8, NEK2, NEK6, NELFE, NET1, NETO2, NEU1, NEXN, NF2, NFAT5, NFE2L1, NFKBIL1, NFU1, NFYC, NHEJ1, NHERF1, NHSL3, NIBAN1, NIBAN2, NIFK, NINJ1, NIP7, NKAP, NMB, NME2, NME3, NMI, NMRK1, NNMT, NOAZFP, NOC3L, NOCT, NOL3, NONO, NOSIP, NPC2, NPDC1, NPTN, NQO2, NR1D2, NR2C1, NR2C2AP, NR2F2, NR3C1, NRBP1, NRDC, NREP, NRG1, NRP2, NSA2, NSDHL, NSMCE3, NSMCE4A, NSUN5, NT5C, NT5C3A, NTAQ1, NUAK1, NUCB2, NUDCD2, NUDT1, NUDT18, NUDT21, NUDT3, NUDT9, NUF2, NUFIP2, NUP42, NUP58, NUP62, NUPR1, NXPE3, NXPH4, NXT1, OARD1, OCIAD1, OCIAD2, ODF2L, OGA, OLA1, ORC4, ORMDL1, ORMDL2, ORMDL3, OSBPL1A, OSBPL8, OSER1, OSGEP, OSGIN2, OXCT1, OXR1, P3H2, P4HA2, PABPN1, PACSIN2, PACSIN3, PAF1, PAFAH1B3, PAGR1, PAICS, PAIP1, PAIP2, PAK1, PAK2, PAK3, PALB2, PALLD, PAM16, PANK2, PAOX, PARD3, PARD6B, PARP12, PARP3, PARP6, PATJ, PAWR, PCBP1, PCBP2, PCED1A, PCGF3, PCGF6, PCM1, PCMTD1, PCNA, PDCD6, PDCD7, PDCL3, PDE6D, PDF, PDIA4, PDLIM1, PDLIM5, PDPK1, PDXDC1, PDZD8, PDZK1, PDZK1IP1, PEA15, PELI1, PELO, PEMT, PERP, PEX16, PEX2, PFN1, PGAM1, PGAM5, PGAP2, PGAP4, PGRMC1, PGRMC2, PHACTR4, PHB2, PHF19, PHF3, PHLDA3, PHLDB2, PHYKPL, PIAS3, PIBF1, PICALM, PIGF, PIGM, PIGV, PIGX, PIH1D1, PIM1, PIMREG, PINX1, PIP4K2A, PIP4P2, PIR, PISD, PJA2, PKM, PKN2, PKNOX1, PKP4, PLA2G12A, PLA2G15, PLAA, PLAAT3, PLAAT4, PLAUR, PLCB4, PLEKHA1, PLEKHA3, PLEKHA4, PLEKHA5, PLEKHB2, PLEKHO1, PLIN3, PLLP, PLOD2, PLP2, PLPBP, PLPP1, PLSCR1, PMP22, PMVK, PNPLA2, PNPLA4, PNPLA8, PNPO, POGK, POGLUT2, POGLUT3, POLR1H, POLR2H, POLR3D, POLR3G, POLR3H, POM121C, POP7, PPARD, PPARG, PPIG, PPIL1, PPIP5K2, PPM1D, PPP1CB, PPP1R14B, PPP1R16A, PPP1R18, PPP1R35, PPP1R3B, PPP1R3D, PPP2R5A, PPP3CC, PPP4R2, PRAME, PRDX6, PRIM1, PRKAA2, PRKAB2, PRKAR1B, PRKCE, PRKCI, PRKRIP1, PRPF18, PRPF19, PRPF6, PRPSAP1, PRR14L, PRR5, PRRC1, PRRC2A, PRRC2C, PRSS23, PSENEN, PSIP1, PSMA6, PSMB8, PSMB9, PSMC3, PSMC5, PSMC6, PSMD3, PSMG1, PSMG3, PSPH, PSRC1, PTBP1, PTGES3, PTGR1, PTGR2, PTK2, PTMS, PTOV1, PTPA, PTPN14, PTPN18, PTPN6, PTPRE, PTPRJ, PTPRO, PTTG1IP, PURA, PUS1, PUS7, PWP1, PYCR2, PYGB, PYGL, PYGO2, QDPR, QRSL1, R3HDM2, RAB11A, RAB11FIP1, RAB11FIP2, RAB13, RAB18, RAB1A, RAB21, RAB27A, RAB2A, RAB32, RAB34, RAB35, RAB38, RAB3B, RAB42, RAB4A, RAB5A, RABEP1, RABEPK, RABGEF1, RAC1, RAD23B, RAD51D, RAI14, RALA, RALB, RALBP1, RALY, RANBP1, RAP1A, RAP1GDS1, RAPGEF3, RASSF1, RASSF2, RASSF6, RB1, RBBP8, RBCK1, RBFOX2, RBIS, RBM25, RBM26, RBM27, RBM4, RBM43, RBM8A, RBMS1, RC3H2, RCAN3, RCC1, RCC1L, RCCD1, RCN2, RDH11, REEP5, RELA, RELL1, REST, RETREG1, RFK, RFXANK, RGS5, RHBDD2, RHBDD3, RHEB, RHOBTB1, RHOBTB3, RHOD, RHOF, RHOG, RHOT1, RILPL2, RIN2, RIPOR1, RIT1, RITA1, RLIG1, RMDN1, RNASEH2A, RNF126, RNF13, RNF138, RNF139, RNF14, RNF146, RNF149, RNF167, RNF168, RNF182, RNF20, RNF213, RNF41, RNF5, RNF6, RNH1, RNLS, RNPS1, ROCK1, RPA3, RPAP3, RPIA, RPL5, RPN2, RPP14, RPP25, RPP38, RPS24, RPS27L, RPS4X, RPS6KB2, RPS7, RRAGA, RRAGD, RRAS2, RRBP1, RRM1, RRP1B, RRS1, RSRC1, RSU1, RTL8C, RTN4, RUFY1, RUNX2, RWDD1, RWDD3, RXYLT1, S100A10, S100A11, S100A13, S100A16, S100A2, S100A6, SAC3D1, SAE1, SAMD11, SAMM50, SAPCD2, SAR1A, SARAF, SAV1, SBDS, SC5D, SCAF11, SCAMP1, SCAMP3, SCAND1, SCAP, SCARB1, SCARB2, SCHIP1, SCO2, SCOC, SDC1, SDF4, SDR39U1, SEC11A, SEC14L1, SEC23B, SEC23IP, SEC31A, SEC61B, SEC61G, SEC63, SECISBP2L, SELENOH, SEMA4B, SENP6, SEPHS1, SEPTIN11, SEPTIN6, SEPTIN8, SEPTIN9, SERP1, SERPINB1, SERPINB6, SERPINB8, SERPINH1, SET, SF1, SF3B5, SFRP4, SFXN1, SFXN2, SFXN3, SFXN4, SGF29, SGSH, SH3BP4, SH3GLB1, SH3GLB2, SH3KBP1, SHB, SHC1, SHISA9, SHMT1, SHTN1, SIAH1, SIL1, SINHCAF, SIPA1L2, SIRPA, SIRT1, SKA1, SKAP2, SKP1, SLAIN2, SLBP, SLC10A3, SLC16A4, SLC22A2, SLC25A1, SLC25A11, SLC25A14, SLC25A26, SLC25A33, SLC25A38, SLC26A2, SLC29A1, SLC29A3, SLC2A4RG, SLC2A6, SLC2A8, SLC30A1, SLC33A2, SLC35A2, SLC35A5, SLC35B3, SLC35B4, SLC35C1, SLC35F2, SLC35F5, SLC36A4, SLC38A1, SLC39A10, SLC39A3, SLC39A4, SLC3A1, SLC3A2, SLC41A1, SLC41A2, SLC44A3, SLC4A2, SLC50A1, SLC52A2, SLC61A1, SLC66A3, SLC67A1, SLC71A2, SLC9B2, SLC9D1, SLCO3A1, SLTM, SMAD2, SMAD3, SMARCA4, SMARCAL1, SMARCD1, SMCHD1, SMCO4, SMIM10, SMIM14, SMIM20, SMIM3, SMNDC1, SMOX, SMU1, SMYD2, SNAI2, SNAP29, SNAP47, SND1, SNRPA, SNRPD3, SNRPE, SNRPN, SNTA1, SNU13, SNX10, SNX11, SNX12, SNX27, SNX3, SNX5, SNX9, SOCS5, SOD2, SORBS2, SORBS3, SORD, SP110, SP140, SPAG1, SPART, SPATA33, SPATS2, SPATS2L, SPCS1, SPECC1, SPG21, SPHK1, SPINT2, SPIRE1, SPOCK1, SPOP, SPPL3, SPRYD7, SPSB2, SPTBN1, SPTLC2, SPX, SQLE, SQOR, SQSTM1, SRD5A1, SRPK2, SRRM1, SRSF11, SRSF8, SS18, SSB, SSBP1, SSBP4, SSPN, SSR4, SSRP1, SSU72, STAG1, STAM, STARD3, STARD3NL, STARD7, STAT3, STAU1, STC2, STING1, STK25, STK32C, STMN3, STRADB, STRN3, STT3A, STX10, STX2, STX3, STX4, STYXL1, SUFU, SUGT1, SULT1A1, SULT1C2, SULT1C4, SUMO2, SUMO3, SUPT3H, SUPT5H, SUPT7L, SURF6, SUZ12, SVBP, SVIL, SVIP, SYF2, SYNCRIP, SYS1, SYTL2, TACO1, TAGLN2, TANK, TARS1, TBC1D12, TBC1D22A, TBC1D5, TBL1X, TBL1XR1, TBL2, TBPL1, TCAIM, TCEA1, TCEAL1, TCEAL3, TCEAL8, TCEANC2, TCF25, TCN2, TCP1, TEAD1, TEAD4, TEDC1, TERF2IP, TEX30, TFB2M, TFE3, TFG, TFPT, TGFB1, TGFBR2, TGIF1, TGIF2, THAP1, THAP6, THAP7, THAP8, THEM6, THOC3, THRAP3, THUMPD1, TIPARP, TIPIN, TIPRL, TJP1, TK2, TLCD3A, TLCD4, TLE1, TLE5, TLL2, TLNRD1, TM4SF18, TM4SF19, TM4SF4, TM9SF1, TM9SF2, TMBIM1, TMCO1, TMED1, TMED3, TMED7, TMEM106B, TMEM109, TMEM123, TMEM139, TMEM14B, TMEM14C, TMEM165, TMEM170A, TMEM177, TMEM18, TMEM184B, TMEM185B, TMEM192, TMEM205, TMEM208, TMEM230, TMEM243, TMEM250, TMEM263, TMEM265, TMEM37, TMEM41A, TMEM43, TMEM45A, TMEM50A, TMEM59, TMEM63B, TMEM65, TMEM70, TMEM86A, TMEM92, TMEM9B, TMOD3, TMTC4, TMUB1, TMUB2, TMX4, TNFRSF10B, TNFRSF19, TNFRSF1A, TNFRSF21, TNFSF12, TNFSF13, TNIK, TNIP1, TNPO1, TNPO3, TNS3, TOLLIP, TOMM20, TOMM7, TOP1, TOP6BL, TOR1AIP1, TOR1AIP2, TP53BP2, TP53I13, TP53I3, TPD52L1, TPGS2, TPR, TPRA1, TPST1, TRA2A, TRA2B, TRAF3IP2, TRAK2, TRAM1, TRAPPC12, TRAPPC2, TREX1, TRIB3, TRIM16, TRIM26, TRIM27, TRIM37, TRIM38, TRIM4, TRIM44, TRIM59, TRIP12, TRIQK, TRMT1, TSC22D1, TSEN34, TSKU, TSLIG3A, TSPAN1, TSPAN12, TSPAN3, TSPAN4, TSPAN6, TST, TSTD3P, TTC39A, TTYH3, TUBA1A, TUBB4A, TUBGCP2, TULP3, TUSC3, TUT4, TWF1, TWSG1, TXLNA, TXN, TXN2, TXNDC11, TXNL4B, TXNRD1, TXNRD2, TYMP, TYMS, TYSND1, TYW1, TYW3, UAP1, UBAC1, UBAC2, UBAP2L, UBE2A, UBE2B, UBE2C, UBE2D1, UBE2D2, UBE2D3, UBE2E1, UBE2E3, UBE2G1, UBE2G2, UBE2H, UBE2J1, UBE2K, UBE2L6, UBE2M, UBE2Q1, UBE2Q2, UBE2R2, UBE2Z, UBE3A, UBIAD1, UBL3, UBL5, UBQLN1, UBTF, UBXN1, UBXN2A, UBXN4, UCK2, UFD1, UGCG, UGDH, UGP2, UGT1A9, UGT2A3, UGT2B7, UHRF1, ULK4, UNG, UNKL, UPF3A, UPP1, UQCC1, UQCC2, UQCC3, UQCC5, UQCRC2, UQCRH, URI1, UROD, UROS, USE1, USO1, USP1, USP12, USP14, USP16, USP33, USP48, VAPA, VASP, VAT1, VCAN, VDAC3, VEPH1, VEZT, VGLL4, VKORC1, VMA21, VOPP1, VPS29, VPS35L, VPS37C, VPS4B, VSIR, WARS1, WASHC2A, WASHC5, WASL, WDFY1, WDFY2, WDR13, WDR45, WDR5, WDR55, WDR77, WDR82, WDR83, WHR1, WLS, WNT2B, WRNIP1, WSB2, WTAP, WWC1, XPO6, XPO7, XPOT, YAF2, YARS1, YARS2, YBEY, YIF1A, YIF1B, YIPF5, YME1L1, YPEL5, YTHDF2, YWHAG, YWHAH, YWHAQ, YWHAZ, YY1, YY1AP1, ZBED3, ZBTB35, ZBTB38, ZBTB44, ZC3H11A, ZCCHC9, ZDHHC5, ZFAND2A, ZFAND5, ZFAND6, ZFP91, ZFPL1, ZFR, ZFTRAF1, ZMAT3, ZMYM4, ZMYM6, ZMYND11, ZMYND8, ZNF106, ZNF121, ZNF138, ZNF146, ZNF250, ZNF274, ZNF302, ZNF317, ZNF32, ZNF33A, ZNF444, ZNF524, ZNF620, ZNF622, ZNF639, ZNF655, ZNF668, ZNF672, ZNF675, ZNF688, ZNF706, ZNF875, ZNG1A, ZP3
